Source: Rummagene, which extracts columns of genes from supplementary tables. Genes are given as human symbols even where the study used another organism, and not in the table's order.

Genes (8): MBTD1, RUVBL1, ING3, DMAP1, RUVBL2, EPC1, KAT5, ACTL6A
Column: NIHPP2026.08.17.745356V1-supplement-1.pdf-6-Unnamed_0

Paper: PMC13682440
